Gene lists read by software from the paper's tables and supplementary files (Rummagene). Names were converted to human gene symbols, whatever the organism studied; row order is not kept.

Genes (137): A1BG, A4GNT, ACAT2, ADA2, ADAM23, ADAMTS13, ADH4, AIF1, AIF1L, ANTXR1, APMAP, APOA4, ARF4, BCL10, BMP7, BRD2, BTC, C8G, CAT, CCDC126, CD68, CDH5, CDSN, CFB, CLPS, CNDP1, COL28A1, COMP, CPA4, CPNE1, CREB3L4, CRELD1, CRLF1, CSF1R, CXCL16, DECR2, DLK1, DPT, DSC2, DTD1, EDIL3, EGFR, EPHB2, EPO, FABP1, FBLN5, FCER2, FCGR3A, FCGR3B, FLII, FOXO3, GAS1, GGPS1, GNS, GOLM1, GPC5, GPC6, GRN, HNRNPAB, HS3ST3B1, HSPA1L, HYAL1, IBSP, IER3, IGFALS, IGFBP1, IGLON5, IL27RA, ITGA2, KIR2DL4, KPNA2, KRT5, LGALS2, LRP10, LRP11, LTA, MAPK3, MET, MGAT4C, MPIG6B, MST1, NCAM2, NEGR1, NEO1, NQO1, NSF, NUDT9, PCDH10, PGLYRP2, PLG, PLOD3, PLTP, POMGNT2, PPCS, PROC, PRSS1, PSMB9, PXDN, RET, REXO2, RFESD, RIGI, RPE, RPS10, SAA4, SCG3, SFTA2, SLMAP, SPOCK2, ST3GAL6, STAMBPL1, STAT6, STIM1, STX7, SULT1A3, TAX1BP3, TCL1A, TFRC, TGFBR3, THBS2, TIMD4, TIRAP, TLL1, TMEM106A, TNFAIP3, TNFSF8, TPST1, TRIM3, TXNDC15, UBASH3B, UROD, USP8, VARS1, VAT1, VWC2, WBP2, WFIKKN2
Column: 12944_2024_2311_MOESM1_ESM.docx-13-Gene

Genes (188): ACAT2, ADH1C, ADH4, AIF1, ALDH3A1, ANTXR1, ANXA4, ANXA7, AOC1, ARHGEF25, ART4, ATP1B2, B3GLCT, B4GALT1, BRD2, BRSK2, BTC, BTN3A1, C1QTNF3, C8G, CA11, CAPN2, CCL28, CCL7, CCL8, CD109, CD68, CDSN, CFB, CILP2, COL18A1, COL3A1, COL6A2, CPN2, CPOX, CPXM1, CRLF1, CRP, DCTD, DDOST, DECR2, DLK1, DNAJB12, DNAJC30, DNPH1, DPT, DSG2, DTD1, ECI2, EFNA3, EGFR, ENO2, ENTPD6, EPHB6, FABP2, FBP1, FCER2, FCGR3A, FCGR3B, FLRT2, FLT1, FOXO3, FUT8, GAS1, GCA, GCLM, GFRA2, GHR, GKN2, GPCPD1, HAPLN4, HAVCR1, HDGF, HLA-DQA2, HMGA1, HS3ST3B1, HS6ST3, HSPA1B, HSPA1L, IER3, IGDCC4, IGFBP1, IGLON5, IL1RN, IL22, IL27RA, IL6R, IL9, INHBC, ITLN1, KIR2DL3, KLK3, KRT1, LAP3, LAYN, LILRB2, LILRB3, LIMA1, LTA, MAN1C1, MANF, MAP1LC3A, MARK3, METAP1, MPIG6B, MST1, MUSK, NAP1L4, NAXE, NBL1, NCAM2, NEO1, NPW, NQO1, NUDCD3, PCDH10, PCDH9, PCNP, PCSK1, PCSK7, PEAR1, PGM2, PILRA, PLG, PLTP, PLXND1, PMEL, POMGNT2, PROK2, PRSS27, PSAP, PSAPL1, PSG7, PSMB9, PSMD9, PTEN, PTHLH, PTK7, PXDN, QPCTL, RAB1A, REN, REXO2, RFESD, RFK, ROR1, ROR2, RPE, RSPO1, RSPO3, S100A2, S100A6, S100A7, SAA1, SAA2, SARS2, SCG3, SDF2, SELENOW, SEMA7A, SERPINA10, SERPINB5, SFTA2, SFTPB, SHH, SLIT2, SLITRK3, SNX1, SORD, SPON1, SPP1, SUMO3, TFRC, THBS4, TIMD4, TMEM190, TP53I3, TPI1, TPP1, TPST1, TRIM3, TTL, TWSG1, TXNDC15, UBE2C, UNC5B, VARS1, VTN
Column: 12944_2024_2311_MOESM1_ESM.docx-14-Gene

Genes (135): ACAT2, ADA2, AKR1B1, ANGPT2, ANTXR1, ANXA4, APOM, ARSK, ASL, BCHE, BPGM, BPIFA2, BRD2, C8G, CALCB, CCL22, CD5L, CHIT1, CKMT2, CNTNAP2, COL15A1, COL18A1, COL6A3, CR2, CRELD1, DEFB1, DLL4, DNAJC30, DPT, EDAR, ENPP6, ENTPD6, EVA1C, FABP2, FAM234B, FCRL1, FCRL3, FGL2, FKBP1B, FUT8, GALNT13, GCKR, GCLM, GDI2, GFRA2, GKN2, GNPNAT1, GPC6, GPT, GSS, GUSB, HAVCR1, HDGF, HLA-DQA2, HS6ST3, HSPA1B, IBSP, IGFALS, IGFBP1, IL17RD, IL27RA, INHBC, ISG15, ITIH3, ITPKA, KIR2DL4, LACRT, LCN2, LHB, LRRTM2, LYPD3, MANBA, MANF, MAPK3, MET, MGAT4C, MICB, MPPED2, MRC1, MST1, NPTXR, NQO1, NT5E, NTF3, NUDCD3, PCDH10, PDCD5, PEAR1, PGP, PLD3, PLEKHA1, PPIH, PPT1, PRKCA, PROK2, PRSS27, PSMD9, PTK7, PYGL, RBP4, REXO2, RHOC, RRM2B, SCO2, SCUBE3, SDF2, SELENOM, SEMA3G, SEMA4C, SEMA4D, SEPSECS, SERPINA10, SERPINA3, SERPINB13, SFTPB, SLITRK1, SNX1, SNX8, SPART, SPOCK2, SPON1, SPP1, SRA1, SVEP1, TCL1A, TFRC, TGFBR3, TIGIT, TIMD4, TMEM106A, TNFSF12, UBE2F, VAT1, VOPP1, VTN
Column: 12944_2024_2311_MOESM1_ESM.docx-15-Gene

Genes (93): A4GALT, ADGRG1, AGER, AIF1, ALDH3B1, APOB, ARSB, ATF6B, ATOX1, BPI, BPNT1, BRD2, BTC, BTN3A3, CCL21, CCNH, CD4, CD46, CD68, CFHR4, CHRDL2, CHST9, COL3A1, CPOX, CRABP2, CRLF1, CRNN, CYB5R2, DCXR, DHX58, EMILIN3, ENPP5, FASN, FCGR2A, FGL2, FOXO3, G3BP1, GABARAPL2, GAS1, GLIPR2, GM2A, GPNMB, HLA-G, HMGA1, HMGCS2, HSPA1A, HSPA1B, HSPG2, IDO1, IGSF3, IL27RA, IL6R, INHBA, KLKB1, MICB, MMP1, MMP8, MST1, NLGN2, NOTCH3, NQO2, OMD, PARK7, PDIA5, PDK1, PLAU, PLXNA1, PLXNA4, PMM2, PPID, PRPSAP1, PRSS27, PTPRU, RARRES1, RIDA, SBDS, SCARF2, SFTA2, SH3BGRL2, SNUPN, SNX8, SPON2, TAFA5, TAPBP, TAX1BP3, TMEM132B, TNFRSF1A, TNFSF14, TNXB, UBD, UNC5D, VASN, WWOX
Column: 12944_2024_2311_MOESM1_ESM.docx-16-Gene

Genes (86): ABHD10, ACAN, ACE, ADPRS, AGRP, AKR1C4, AKR1D1, AKR7A2, ALDH1A1, ALDH3A1, ALOX15B, ALPG, BIN1, C1QC, C1orf198, C5, CACYBP, CCL19, CD200R1, CD36, CD5L, CDNF, CHST4, CREG1, CRLF1, CRYGD, CTSZ, CXCL10, CXCL11, DARS2, DCXR, DKK1, DLL1, DNAJB12, DPEP1, DPT, ENGASE, FCN3, FCRL3, FCRL4, FHIT, FLT4, GLO1, GPN1, GRAP, GZMK, HOMER2, IL16, ITGA2, KNG1, LECT2, LGALS3, LGALS3BP, MAPRE2, MFGE8, NAPG, NPTXR, NQO2, NRCAM, PDCD1LG2, PDK1, PECR, PI3, PPIE, PRKCA, PSG7, REN, RPIA, RTN4R, SARS2, SEMA4D, SERPINB13, SF3B4, SFRP1, SLIT2, SMAP1, SNUPN, SORD, SVEP1, TAX1BP3, TES, THBS4, TIMP2, TIRAP, TNFAIP6, TNFRSF1B
Column: 12944_2024_2311_MOESM1_ESM.docx-17-Gene

Genes (78): A4GNT, ACAT2, ARHGAP25, ASPH, ATRN, CCDC126, CCDC80, CDH17, CLMP, CNTN1, COL2A1, COL6A3, CPLX1, CPOX, CRAT, CSF2RB, CTSF, DCXR, EPHA1, EPHB2, EVL, FKBP1B, FTCD, GABARAPL2, GCKR, GNPNAT1, GPC6, GPN1, GPT, HHIP, HSD17B14, HSPB1, IFNAR1, IL17RD, IL1R1, IRF3, LBP, LGALS2, LGALS3, LILRB1, LINGO1, LRRC15, MATN3, MAX, MBL2, MGAT2, MPPED2, NEGR1, NIT2, NMB, NNMT, NPTX1, NRXN3, NUCB1, PDHX, PLA2G7, PLAAT2, PLAT, PLXNB2, PPA1, PROK2, PRSS8, PTGR3, REG3A, RIGI, RPS6KA1, RRM1, RSPO1, SFRP1, ST3GAL1, SULT1A3, TAPBP, TNFAIP3, TNFAIP6, TPP1, TSTD1, VWF, ZYX
Column: 12944_2024_2311_MOESM1_ESM.docx-18-Gene

Paper: PMC11445963
